Paper: PMC12420824
Gene lists read by software from the paper's tables and supplementary files (Rummagene). Names were converted to human gene symbols, whatever the organism studied; row order is not kept.

Column: 41467_2025_63731_MOESM4_ESM.xlsx-Sheet1-Supplementary_Table_1_Inhibitory_activity_of_10_µM_DF-003_against_394_human_kinases
Genes (205): ALK, NTRK1, DCLK2, RPS6KA6, GRK1, TLK1, MKNK2, PAK2, BRSK2, DYRK4, EIF2AK2, ABL1, PAK1, JAK3, TNK2, PRKX, EPHA2, HIPK1, KSR1, RIPK4, RPS6KA3, TESK1, GRK5, VRK2, MASTL, SIK2, ARAF, LIMK2, SIK1, EPHB3, CLK3, MAP3K3, MAP2K2, EPHA8, ROCK2, PTK6, RET, SRMS, STK33, ROCK1, EIF2AK1, SRPK2, TXK, NEK7, MAPKAPK3, DYRK3, TTBK2, VRK1, TLK2, MAP2K1, DSTYK, SBK1, MYO3A, FLT3, GRK6, NEK1, MKNK1, ULK3, PLK2, FER, SIK3, CLK1, NEK5, TGFBR2, STK11, FGR, BTK, EPHA1, CAMK4, CLK2, PLK3, NEK3, MAP3K2, MAP3K1, NEK9, CDC42BPG, MAP3K21, WEE1, BRAF, MAPK10, CSK, MAPK9, MAP3K6, FGFR3, MYLK4, CAMKK2, TEC, PASK, DCLK1, EPHA5, MAP2K7, PAK4, FYN, EPHA3, EIF2AK4, PAK6, MAP2K5, LRRK2, MELK, SGK2, JAK1, CAMKK1, PAK3, MAPK8, MAPKAPK2, PIM2, BMPR2, PLK1, SNRK, AKT2, LYN, HIPK4, EPHB1, EEF2K, LIMK1, DYRK1B, EPHB4, FGFR2, MARK1, NEK2, RAF1, PIM3, IRAK4, NIM1K, DDR1, DAPK1, AXL, FGFR1, FGFR4, SRPK1, TESK2, EIF2AK3, JAK2, DYRK2, NEK11, CLK4, LATS1, TSSK2, EPHA4, BRSK1, SYK, MAP2K3, DMPK, MARK3, LCK, ZAP70, TTBK1, MARK4, MUSK, MAST3, ITK, TNK1, RPS6KA1, PAK5, PIM1, SGK1, HIPK2, HCK, HIPK3, INSR, DAPK2, GRK3, DDR2, PTK2B, TNIK, MAPK3, BLK, CHEK1, STK26, EPHA6, MAP2K4, NEK4, EPHB2, NLK, RPS6KA2, ULK2, NTRK2, WNK1, NEK6, CHEK2, GRK7, CSF1R, WNK3, ULK1, LATS2, TYK2, AKT1, MAK, TAOK1, CSNK1G2, EPHA7, IGF1R, GRK4, AKT3, MYLK3, IRAK1, WNK2, NTRK3, RIPK2, MAP2K6, KSR2, STK16, TBK1, GRK2, EGFR
